Gene lists read by software from the paper's tables and supplementary files (Rummagene). Names were converted to human gene symbols, whatever the organism studied; row order is not kept.

Genes (9): APC WIF1 FZD4 FZD10 AXIN2 TCF4 LRP6 DKK3 DKK1
Column: 13045_2024_Article_1563.nxml-Table_2-Wnt_component

Genes (15): STAB1 DACH1 RASSF6 DKK1 FOXO1 SFRP4 FBXW7 AXIN2 DDX5 SOX2 EZH2 APC TFE3 AXIN1 RORA
Column: 13045_2024_Article_1563.nxml-Table_3-Regulated_molecules

Paper: PMC11184729
